Gene lists read by software from the paper's tables and supplementary files (Rummagene). Names were converted to human gene symbols, whatever the organism studied; row order is not kept.

Genes (5): CCDC68, GRM5, PHLDB1, SYNJ2, TUB
Column: pgen.1009025.s027.xlsx-GenomicLoci_annotated-symbols_proxTSS; pgen.1009025.s027.xlsx-GenomicLoci_annotated-gene_id_proxTSS
Caption: 3 dataset[43]–with a genome-wide significant lead SNP at one of the 31 risk loci (**S21 Table**)  Functional annotations of 613 SNPs in LD with LD-independent genome-wide significant SNPs at hearing difficulty risk loci.Table indicates coding and non-coding functional annotations for 613 SNPs in LD with an LD-independent genome-wide significant SNPs at the 31 risk loci. Annotations also include predicted target genes and the evidence supporting these annotations.(XLSX)  Click here for additional data file

Genes (6): CHMP4C, CLRN2, CRIP3, EYA4, KLHDC7B, TYR
Column: pgen.1009025.s027.xlsx-GenomicLoci_annotated-symbols_coding; pgen.1009025.s027.xlsx-GenomicLoci_annotated-gene_id_coding

Genes (119): AKTIP, AMFR, ANKRD31, APOBEC3A, ARHGEF28, ATL1, BICRAL, BTAF1, BTF3, CAPNS2, CASR, CCDC190, CCDC39, CCDC68, CD86, CDKN3, CEP55, CES5A, CHD9, CNGA4, CNIH1, CPEB3, CSNK1E, CTBP2, DCHS1, DDHD1, DENND2B, DMC1, DNHD1, DNPH1, EDRF1, EIF3F, ERO1A, EXOC6, FAM169A, FAM227A, FERMT2, FOXD1, FRA10AC1, FRMD6, FTO, FXR1, GCNT4, GNAO1, GNG2, GOLGB1, GPR137C, GRM5, HBE1, HEXB, HHEX, ILDR2, IQCB1, IQGAP2, IRX3, IRX5, IRX6, KCNJ4, LMX1A, LPCAT2, LRRC52, MBD2, MMP2, MYOF, NIN, NLRP14, NOC3L, NOX4, NUDT21, NUF2, NUP93, OR10A6, OR2AG2, PBX1, PDE6C, PLA2G6, POLH, PPFIBP2, PTGDR, PTGER2, PYGL, RAB27B, RALYL, RBL2, RBMXL2, RGS5, RIC3, RPGRIP1L, RPS12, RXRG, SAV1, SERAC1, SLC12A3, SLC6A2, SNX16, SOX2, STARD6, SYNJ2, TAAR1, TAAR2, TAAR8, TBPL1, TMCO1, TMEM174, TMEM242, TMX1, TNPO1, TPD52, TRIM66, TRIM9, TTC14, TUB, TXNDC16, TXNL1, TYR, UCK2, UHMK1, WDR7, ZNF318
Column: pgen.1009025.s028.xlsx-TableS12_chromatin_interactions-gene_symbols
Caption: risk-associated SNPs to these genes’ transcription start sites located up to 3 Mb away (**S22 Table**)  Chromatin Interactions with hearing difficulty SNPs.Table describes chromatin loops used to predict interactions between risk-associated SNPs and potential target genes.(XLSX)  Click here for additional data file

Genes (117): AKTIP, AMFR, ANKRD31, APOBEC3A, ARHGEF28, ATL1, BICRAL, BTAF1, BTF3, CAPNS2, CASR, CCDC190, CCDC68, CD86, CDKN3, CEP55, CES5A, CHD9, CNGA4, CNIH1, CPEB3, CSNK1E, CTBP2, DCHS1, DDHD1, DENND2B, DMC1, DNHD1, DNPH1, EDRF1, EIF3F, ERO1A, EXOC6, FAM169A, FAM227A, FERMT2, FOXD1, FRA10AC1, FRMD6, FTO, FXR1, GCNT4, GNAO1, GNG2, GOLGB1, GPR137C, GRM5, HBE1, HEXB, HHEX, ILDR2, IQCB1, IQGAP2, IRX3, IRX5, IRX6, KCNJ4, LMX1A, LPCAT2, LRRC52, MBD2, MMP2, MYOF, NIN, NLRP14, NOC3L, NOX4, NUDT21, NUF2, NUP93, OR2AG2, PBX1, PDE6C, PLA2G6, POLH, PPFIBP2, PTGDR, PTGER2, PYGL, RAB27B, RALYL, RBL2, RBMXL2, RGS5, RIC3, RPGRIP1L, RPS12, RXRG, SAV1, SERAC1, SLC12A3, SLC6A2, SNX16, SOX2, STARD6, SYNJ2, TAAR1, TAAR2, TAAR8, TBPL1, TMCO1, TMEM174, TMEM242, TMX1, TNPO1, TPD52, TRIM66, TRIM9, TTC14, TUB, TXNDC16, TXNL1, TYR, UCK2, UHMK1, WDR7, ZNF318
Column: pgen.1009025.s028.xlsx-TableS12_chromatin_interactions-gene_id

Genes (31): AGO2, ARHGEF28, ATP11B, BAIAP2L2, CCDC68, CDH23, CHMP4C, CLRN2, CTBP2, EXOC6, EYA4, FTO, GRB10, ILDR1, KLF7, KLHDC7B, LMX1A, LOXHD1, MMP2, NID2, OR4A5, PAFAH1B1, PHLDB1, SPTBN1, SYNJ2, TMEM213, TMPRSS9, TRIM48, TUB, TYR, ZNF318
Column: pgen.1009025.s009.xlsx-Sheet1-Nearest_Gene
Caption: previously reported risk locus from independent cohorts. These novel risk loci are described in **S3 Table**  Genomic risk loci for hearing difficulty.Loci were defined by the set of all SNPs in LD (r2 > 0.6, 1000 Genomes Phase 3 European samples) with an independently significant SNP (p < 5e-8) at that locus. Start and end refer to the left- and rightmost positions of these SNPs (hg19 coordinates). nSNPs refers to the total number of SNPs in the locus, regardless of whether these SNPs were directly tested for association and included in the GWAS summary statistics. nGWASSNPs indicates the number of SNPs in the locus that were included in the GWAS summary statistics, a subset of "nSNPs". SNPs that are not in linkage disequilibrium with any of those identified in the previously published GWAS of hearing difficulty in the UK Biobank[9] are indicated in bold text.(XLSX)  Click here for additional data file

Genes (47): ANKRA2, ARHGEF28, BAIAP2L2, CASR, CCDC68, CEP55, CHMP4C, CLRN2, CRIP3, CYP26A1, CYP26C1, EAF2, ERO1A, EXOC6, EYA4, FFAR4, FRMD6, FTO, GNAO1, GNG2, GPR137C, ILDR1, IQCB1, IRX3, IRX5, IRX6, KLHDC7B, LMX1A, LPCAT2, MMP2, MYOF, NID2, PHLDB1, PTGDR, RBL2, RBP4, RPGRIP1L, RTRAF, RXRG, SLC6A2, SOX2, SYNJ2, TRIOBP, TUB, TXNDC16, TYR, UTP15
Column: pgen.1009025.s030.xlsx-Sheet2-Gene_Symbol
Caption: including 10 loci at which a single gene appears most likely to be causal (**S24 Table**)  Annotation of 50 fine-mapped risk genes at hearing difficulty risk loci.For each gene, the gene symbol, variant type (coding vs. non-coding), and a description.(XLSX)  Click here for additional data file

Genes (104): ABCC10, ABLIM3, ADK, AGO2, AIF1, AKAP13, AKT3, ANKRA2, ARHGEF28, ARL3, ATP6V0A4, BAG4, BAIAP2L2, C2, C22orf23, CCDC17, CCDC68, CLRN2, CLUH, CRHR1, CRIP3, CSNK2B, CTBP2, DDHD2, DDX6, DNM1, DRD1, EHMT2, FARP1, FBXL17, FGFR1, FOXP1, FSTL1, FTO, GPANK1, GPBP1L1, GPSM3, GRB10, GRM5, HLA-C, ILDR1, KLHL27, KMT2A, LIN28B, LMO7, LRRC37A, MAST2, ME1, METTL16, MMAB, MVK, MYO1H, NID2, OR4A15, OR4C15, OR4C16, OR4C46, OR5AS1, OR5F1, OR5I1, OR5M11, OR5W2, OR8H1, OR8H2, OR8H3, OR8I2, OR8J1, PHF2, PHLDB1, PICK1, PIK3R3, PPP2R5E, PTK2, RAB29, REST, SALL1, SDK1, SERAC1, SLC16A8, SLC22A7, SLC68A1, SNAP91, SOBP, SPDL1, SPPL2C, SPTBN1, SYNJ2, TCF19, THADA, TIMM13, TMEM213, TMPRSS9, TREH, TRIM48, TRIOBP, TTBK1, TUB, TYR, UTP15, VCL, VPS13B, ZFYVE21, ZMYM2, ZNF318
Column: pgen.1009025.s016.csv--GENE
Caption: 104 genes reaching a genome-wide significance threshold, p < 2.5x10-6, correcting for 20,000 tests (**S10 Table**)  MAGMA gene-based p-values.The gene symbols, along with the chromosomal location, number of SNPs (NSNPS), number of relevant parameters used in the model (NPARAM), sample size, z-score, and p-values (raw and adjusted for multiple testing) are reported for each of the genes reaching a genome-wide significance threshold from a gene-based analyses of the MTAG summary statistics using MAGMA.(CSV)  Click here for additional data file

Genes (21): ABCC10, ANKRA2, ARHGEF28, CHMP4C, CLRN2, CRIP3, CYP26C1, EXOC6, ILDR1, NOX4, OR4A15, PAFAH1B1, PHLDB1, SYNJ2, TMEM213, TMPRSS9, TRIM48, TRIOBP, TUB, UTP15, ZNF318
Column: pgen.1009025.s029.xlsx-2247_1_top_snps_r2_0_9_annotate-symbols; pgen.1009025.s029.xlsx-2247_1_top_snps_r2_0_9_annotate-gene_id
Caption: likely causal genes at each locus. The union of functional annotations supported 84 genes (**S23 Table**)  List of likely causal genes from integrating coding and non-coding functional annotations.For each SNP, the genomic locus, variant identifiers (rsID), effect and non-effect alleles, allele frequency, GWAS p-value, regression coefficient (beta), standard error of the beta coefficient, predicted deleteriousness based on Combined Annotation Dependent Depletion PHRED score[77] (higher is more deleterious), and gene names.(XLSX)  Click here for additional data file

Paper: PMC7544108
